Paper: PMC10967009
Source: Rummagene, which extracts columns of genes from supplementary tables. Genes are given as human symbols even where the study used another organism, and not in the table's order.

Column: SC-015-D3SC04412B-s001.pdf-36-C1
Genes (5): C3, C5, C2, C6, C4A
